Paper: PMC7178008
Gene lists read by software from the paper's tables and supplementary files (Rummagene). Names were converted to human gene symbols, whatever the organism studied; row order is not kept.

Column: mmc3.xls-Sheet1-Unnamed_12
Caption: colon cancer tissues from GSE17536 data. Following the above criteria, we identified 13 candidates (**Table S2**)  Table S2. The List of Genes Differentially Expressed in Metastatic Colon Carcinoma Tissues and Associated with LNAPPCC
Genes (10): AHNAK2 CCDC80 COL10A1 GREM1 HOPX LOXL1 MYL9 PCDH7 SSPN TAGLN

Column: mmc2.xls-Sheet_1-Unnamed_5
Caption: 37 metastatic colon cancer tissues using GEO2R. Among these differentially expressed genes shown in **Table S1**  Table S1. The List of Differentially Expressed Genes between Metastatic and Non-Metastatic Colon Carcinoma in GSE37892
Genes (1662): AADAT ABCC4 ABCD1 ABCE1 ABCG1 ABHD14B ABHD17B ACADM ACAP1 ACAP3 ACE ACER2 ACLY ACTA2 ACTR1A ACTR3B ACTR5 ADAM17 ADAM28 ADAMTS10 ADAMTS12 ADAMTSL1 ADAP2 ADAT2 ADGRL2 ADTRP AEBP1 AFAP1L2 AFF4 AGGF1 AGMAT AGPS AGRN AHCTF1 AHNAK2 AIF1 AKAP13 AKAP19 AKR1B1 ALDH1B1 ALDH3B1 ALDH5A1 ALDH6A1 ALDOC ALG5 ALMS1 ALYREF ANGEL1 ANGEL2 ANGPTL2 ANKH ANKLE2 ANKRD35 ANKRD46 ANTXR1 ANTXR2 ANXA1 ANXA5 ANXA6 AP1G1 AP1S2 AP2A1 APAF1 APMAP APOD APOE APOL6 APOM APOOL APPBP2 AQP1 ARAP1 AREG ARF3 ARF6 ARFGEF1 ARFGEF2 ARHGAP32 ARHGAP5 ARHGDIA ARHGDIB ARHGEF17 ARHGEF37 ARID1B ARID3A ARID4A ARL3 ARL4C ARL4D ARL5B ARL6IP6 ARMC10 ARMCX1 ARMCX2 ARMCX6 ARNT2 ARRB2 ARSA ARSB ASB2 ASB8 ASCC3 ASCL2 ASPHD1 ASPN ASXL2 ATAD2 ATAD2B ATF2 ATG4A ATL2 ATM ATOSA ATOSB ATP10A ATP2A2 ATP2B1 ATP2B4 ATP2C1 ATP6V0E1 ATP6V1C1 ATP8B2 ATXN7L3B AVPI1 AXL B3GALNT2 B3GALT4 BACE1 BACE2 BAG5 BAIAP2L2 BARD1 BBS2 BBX BCAM BCAT1 BCL11B BCLAF1 BDP1 BEX4 BGN BHLHE41 BMERB1 BMF BMP1 BOLA2 BRAP BRCA1 BRD1 BRI3 BRIP1 BROX BRSK1 BTN3A3 BTNL8 BUB3 C12orf57 C14orf132 C17orf100 C17orf75 C1QA C1QB C1QTNF12 C1QTNF3 C1orf174 C1orf56 C2CD4A C6orf136 C6orf62 C8orf76 C9orf40 C9orf72 CA11 CA12 CA2 CACNA2D2 CACNB3 CADM1 CALD1 CALHM2 CALM1 CALR CAMK2N1 CAMKK2 CAMTA1 CANX CAPN2 CARD10 CARNMT1 CASP2 CAV2 CAVIN1 CAVIN3 CBR3 CCAR2 CCDC117 CCDC186 CCDC47 CCDC8 CCDC80 CCDC88C CCDC9B CCL20 CCL24 CCN1 CCNB1 CCNB1IP1 CCND1 CCNDBP1 CCNE2 CCNJ CCNT2 CCT4 CD163L1 CD59 CD74 CD8A CD99 CDC37L1 CDC42 CDC42EP3 CDC5L CDC6 CDH1 CDHR5 CDK12 CDK16 CDK2 CDK5R1 CDK6 CDKN2B CDKN2C CDR2L CDYL2 CEBPZOS CEMIP2 CENPE CENPH CENPK CENPU CEP120 CEP126 CEP290 CEP43 CEP78 CEP83 CEP85 CEP97 CEPT1 CERCAM CERK CERS6 CETN3 CFAP119 CFAP20DC CFAP44 CFAP73 CFH CFI CHD1 CHD1L CHD3 CHD6 CHD7 CHEK1 CHGA CHGB CHPF CHTOP CINP CIP2A CKMT2 CLCN3 CLDN23 CLEC2B CLIC5 CLIP4 CLMN CLMP CLN5 CLTB CMKLR1 CMTM3 CNIH1 CNNM2 CNOT1 CNOT4 CNOT6L CNPY4 CNRIP1 CNTN1 COCH COIL COL10A1 COL12A1 COL14A1 COL17A1 COL18A1 COL1A1 COL1A2 COL26A1 COL3A1 COL4A4 COL5A1 COL6A1 COL6A2 COL8A2 COL9A1 COPG1 COPZ2 COQ7 COQ8A COQ8B CORIN CORO1A COX16 COX5B COX7A1 COX7B2 CPD CPNE3 CPSF2 CPSF6 CPT1A CPXM2 CREB1 CREBRF CREBZF CRISPLD1 CRK CRKL CRYAB CRYZL1 CSE1L CSNK1A1 CSPP1 CSRP1 CSRP2 CST2 CST3 CSTF1 CSTF3 CTBP1 CTDSPL CTNNB1 CTSB CTSC CTSD CTSK CTSO CTSZ CUL5 CXCL1 CXCL2 CXCL3 CYB5D2 CYB5R3 CYBRD1 CYGB CYRIB CYS1 DAAM1 DAAM2 DBF4 DCAF1 DCAF13 DCAF17 DCAF4 DCAKD DCBLD2 DCN DDAH1 DDB2 DDHD1 DDR2 DDX11 DDX18 DDX20 DDX31 DDX52 DENND11 DENND2D DENR DEPDC1B DEPDC5 DERL2 DFFB DGKA DHCR24 DHCR7 DHRS3 DHRS9 DHX35 DHX37 DHX57 DHX8 DIO2 DISP2 DKK2 DKK3 DLC1 DMRT2 DNAAF2 DNAAF4 DNAH14 DNAI4 DNAJB5 DNAJC10 DNAJC14 DNAJC2 DNAJC3 DNAJC4 DNAJC7 DNASE1 DNLZ DNM1 DNMT3B DOCK5 DPH5 DPT DR1 DRG2 DSC2 DSC3 DSEL DSN1 DSTN DTD2 DTX3 DVL3 E2F3 EAF1 EARS2 ECM1 EDEM3 EDIL3 EEF1D EEIG2 EFEMP2 EFHC1 EFNB2 EGFR EGR2 EHD2 EI24 EID1 EIF2S1 EIF2S3 EIF3A EIF3E EIF3H EIF4E EIF5B ELAVL2 ELN EMC1 EME1 EME2 EML4 EMP1 EMP2 ENAH ENDOD1 ENO1 ENPP3 ENTPD7 ENTR1 EP400 EPB41 EPB41L4A EPHA4 EPHB2 EPHB6 EPM2AIP1 EPOP EPPK1 EPYC ERC1 ERCC8 EREG ERG28 ERGIC1 ERO1A ESF1 ETNK1 ETS2 ETV5 ETV6 EVI2B EVL EWSR1 EXD2 EXOC5 EXOC7 EXOG EXOSC2 EXOSC4 EXOSC6 EYA1 EZH2 F11R FAAP20 FAHD2A FAM114A1 FAM117B FAM216A FAM53A FAM76A FAM76B FAM89B FAM91A1 FARP2 FAS FAXDC2 FBLIM1 FBLN1 FBLN5 FBN1 FBN2 FBRS FBXL2 FBXL20 FBXL7 FBXO9 FCF1 FCMR FERMT2 FEZ1 FGFR1 FGFR2 FHDC1 FHL1 FIBIN FIP1L1 FKBP7 FKBP8 FLII FLNA FLVCR1 FMNL1 FNBP1L FOCAD FOLR1 FOLR2 FOSL2 FOXA2 FOXF2 FOXO4 FSTL1 FUCA1 FXN FXR2 FXYD5 FXYD6 FYRD1 FZD1 G2E3 G3BP1 GABARAP GAN GAPVD1 GAS6 GAS7 GATA6 GCLM GCN1 GDAP1 GDE1 GDPD1 GFM2 GFRA3 GGTA1 GID8 GINS3 GJB2 GLE1 GLI1 GLI2 GLI3 GLIPR2 GLIS2 GLT8D2 GMDS GMPS GNAI2 GNAL GNAQ GNB4 GNB5 GNPNAT1 GOLIM4 GOSR1 GOSR2 GPATCH2 GPHN GPNMB GPR157 GPR161 GPR180 GPR34 GPR68 GPRC5A GPRIN3 GPSM2 GPSM3 GPX2 GPX7 GREM1 GRHL2 GRP GRPEL2 GSE1 GSK3B GSTM1 GSTP1 GTF2H3 GTPBP3 GUCA2A GUCY1A1 GUCY1B1 GUF1 GULP1 GXYLT1 GYG1 GYPC H3-3A HACD4 HAUS3 HAUS6 HAVCR2 HCFC1R1 HDAC7 HDAC9 HEATR1 HEATR3 HECTD3 HENMT1 HES1 HES4 HES6 HEY2 HIC1 HINT3 HIPK3 HIRA HIVEP3 HLA-DMB HLA-DPA1 HMGB2 HMGB3 HMGCR HMGCS1 HNF4A HNF4G HNMT HNRNPA1 HNRNPA3 HNRNPH1 HNRNPL HNRNPU HOMER1 HOOK1 HOPX HOXA5 HOXA7 HP1BP3 HS3ST2 HS3ST3A1 HSD17B14 HSD17B2 HSP90B1 HSPA4 HSPD1 HSPG2 HTRA1 HTRA2 IBA57 ICMT IDI1 IDS IFNG IFT56 IGFBP5 IGFBP6 IGFBP7 IL10RB ILF3 ILK INAFM1 INAFM2 ING4 ING5 INMT INPP5K INSIG1 INSR INTS13 INTS2 INTS3 INTS7 INTS8 IPO8 IQCB1 IQSEC2 IRAG1 IRF6 IRF8 ISG20 ISLR ISM1 ITCH ITGA1 ITGA11 ITGA3 ITGAE ITGB5 ITGB7 ITIH5 ITM2A ITPRIP ITSN1 JAG1 JAM3 JAZF1 JKAMP JMJD4 JMJD8 JPH1 JUN KANK2 KAT2A KBTBD6 KCNE3 KCNN3 KCNN4 KCTD1 KCTD3 KDM3B KDM5C KDM7A KHNYN KIAA0040 KIAA1549 KIAA1958 KICS2 KIF1C KIF5B KIRREL1 KLF12 KLHDC8B KLHL12 KLHL13 KLHL27 KLHL28 KLK10 KLRD1 KMT2C KMT5A KRIT1 KRT6A L2HGDH LACC1 LAMA3 LAPTM4B LARP1B LARP4 LARP4B LBR LDOC1 LEMD1 LGALS1 LGSN LHFPL6 LIG1 LIG3 LILRB1 LILRB3 LIMD1 LIMS2 LIN7C LMBR1 LMBRD1 LMNA LMNB1 LMNB2 LMO4 LONRF2 LOXL1 LPCAT2 LPP LPXN LRATD1 LRATD2 LRCH3 LRIF1 LRIG2 LRP6 LRP8 LRPAP1 LRRC14 LRRC17 LRRC28 LRRC32 LRRC37B LRRC58 LRRC8B LRRTM1 LSM11 LSM12 LTBP3 LTBP4 LUC7L3 LUM LY86 LYPD6B MAB21L2 MAF MAFB MAGEA6 MAGEH1 MAGI2 MAP1A MAP2K5 MAP2K6 MAP3K13 MAP3K2 MAP3K20 MAP3K9 MAP4K2 MAP4K5 MAP7 MAP7D1 MAPKAP1 MAPKAPK2 MARVELD2 MATR3 MAX MBLAC2 MBNL1 MBTD1 MCCC2 MCL1 MCM4 MDM4 MDN1 MEA1 MED1 MED11 MED23 MED30 MEIOC MEIS1 MEST MET METAP1D METRNL METTL13 METTL9 MEX3D MFAP3 MFAP4 MFGE8 MFSD1 MGMT MIB2 MICAL3 MID1 MINDY2 MINK1 MIS18BP1 MITF MKLN1 MLLT11 MLLT3 MMACHC MMP11 MMP2 MMP28 MON1B MPHOSPH9 MPP7 MPPE1 MPRIP MRE11 MRGPRF MROH1 MRPL2 MRPL42 MRPS15 MRPS23 MRPS25 MRS2 MRTO4 MS4A12 MS4A4A MS4A6A MS4A7 MSI2 MSL1 MSMO1 MSRA MSTO1 MT-ND6 MTAP MTERF3 MTF2 MTHFD1 MTPN MTREX MTRFR MTTP MXRA8 MYADM MYB MYC MYH11 MYL9 MYLK MYO1B MYO1C MYO5A MYSM1 NAA15 NAA16 NAA25 NAA30 NAA40 NABP1 NADK2 NAV1 NBDY NBN NCAM1 NCBP1 NCKAP1 NCOA2 NCOA3 NCOA5 NCR3LG1 NDE1 NDFIP1 NDN NDRG3 NECTIN2 NEIL2 NELL2 NEMF NEXMIF NFIB NFIC NFKBIB NFKBIZ NFYA NIBAN1 NIP7 NIPAL2 NIPAL3 NKX2-3 NKX3-2 NLE1 NLK NLN NMT2 NOL8 NOLC1 NOM1 NOTCH3 NPAS3 NPR3 NPTX1 NPY1R NR1D2 NR2F1 NR3C1 NR6A1 NREP NRP2 NRSN2 NTRK2 NUCKS1 NUCLEOLIN NUDCD1 NUDCD2 NUFIP2 NUP205 NUP210 NUP35 NUP37 NUP43 NUP50 NXN NXPE3 OAF OBSL1 OCLN ODF2 OGFOD1 OLFML1 OLFML2B OLFML3 ORAI2 ORC6 ORMDL3 OSGIN2 OTUD3 OTUD6B OXR1 P4HA2 PACRGL PAFAH1B1 PAICS PAMR1 PAN2 PANK1 PAOX PAPOLA PARP10 PARP6 PARP8 PARPBP PARVA PARVG PAWR PAX6 PAX8 PAXIP1 PBX1 PBX2 PBXIP1 PCBP4 PCDH7 PCDHB14 PCGF3 PCNX1 PCNX4 PCSK5 PCSK9 PDE7A PDGFC PDGFRA PDIA4 PDIK1L PDLIM3 PDLIM4 PDLIM7 PDP2 PDZD2 PDZD8 PDZRN4 PEA15 PEX13 PEX39 PFKFB4 PGAM5 PGAP2 PGAP6 PGGT1B PGK1 PGR PHACTR4 PHC1 PHF1 PHLDA3 PHLPP1 PIERCE2 PIGM PINK1 PIP4K2A PIP5K1A PITPNM3 PJA1 PKM PLA2G5 PLAT PLCD1 PLD2 PLD3 PLEKHA8 PLEKHG2 PLEKHH1 PLEKHM2 PLPP1 PLPP3 PLPP4 PLPP5 PLXDC2 PLXNA4 PML PMP22 PNMA8A PNN PNPO PODN POFUT1 POLG2 POLM POLR1A POLR1G POLR3G POP1 POT1 POU6F1 PPAT PPDPF PPFIA1 PPHLN1 PPIC PPID PPIG PPL PPM1M PPP1CB PPP1R11 PPP1R12B PPP1R18 PPP1R3C PPP2CA PPP2R3A PPP4R2 PPP4R3A PRAF2 PRDM1 PRELP PRKAG2 PRKCI PRKDC PRMT2 PRMT3 PRPF39 PRPF40A PRR14 PRRC2C PSIP1 PSMB2 PSMB6 PSPC1 PTAR1 PTBP3 PTCD2 PTMS PTN PTPN11 PTPN14 PTPRG PTPRO PTTG1IP PUM3 PUS1 PUS7 PVR PYCR3 QTRT2 RAB11FIP4 RAB15 RAB21 RAB2A RAB31 RAB3D RAB3IL1 RAB3IP RAB40B RAB5C RABEP1 RABGGTB RAC1 RAD17 RAD50 RAE1 RAI2 RALGAPA1 RALGAPB RALGPS2 RANBP1 RANBP17 RAP2B RARA RASEF RASSF4 RBBP4 RBBP5 RBL1 RBM12 RBM15 RBM18 RBM25 RBM26 RBM28 RBM48 RBPMS RC3H1 RC3H2 RCAN2 RCL1 RDH10 RDH13 REEP6 REPIN1 RFFL RFT1 RFWD3 RFX7 RGS10 RGS5 RHEB RHOU RICTOR RIDA RIF1 RILP RIN2 RIOK2 RIOX1 RIT1 RLIG1 RMDN2 RMDN3 RMI1 RMND5A RNASEH1 RNF150 RNF217 RPAP3 RPIA RPL14 RPL27A RPL38 RPLP2 RPRD1A RPRD1B RPS11 RPS21 RPS24 RPS6KA2 RRAS RRP15 RRS1 RSBN1L RSRC1 RTL8C RTP4 RUFY3 RUNX1T1 RWDD2B RYK S1PR3 SACK1H SAFB SAFB2 SALL2 SAMD5 SAMD9 SART3 SAT1 SBNO1 SCAI SCAMP1 SCAND1 SCARB1 SCARF2 SCD SCD5 SCEL SCO1 SCRIB SCYL3 SDE2 SEMA4B SEPSECS SERINC1 SERINC5 SERPINF1 SERPING1 SERTAD1 SESN2 SESN3 SET SETBP1 SETD6 SFPQ SFXN3 SGCB SGCD SGCE SGO2 SH3BGRL SH3BP1 SH3GLB2 SH3KBP1 SH3PXD2A SHANK2 SHH SHISA2 SHISAL1 SIAE SIKE1 SKAP1 SKP2 SLC10A7 SLC11A2 SLC12A2 SLC16A1 SLC17A5 SLC19A1 SLC19A2 SLC22A3 SLC25A11 SLC25A15 SLC35D4 SLC37A2 SLC39A11 SLC39A13 SLC39A8 SLC39A9 SLC46A3 SLC7A5 SLC7A6 SLC9A7 SLC9B2 SLF1 SLF2 SLPI SMAD7 SMARCA4 SMARCC2 SMARCD2 SMARCD3 SMC2 SMC5 SMC6 SMG8 SMIM3 SMIM5 SMPD1 SNAPC1 SNAPC3 SNRNP40 SNRNP48 SNRPE SNRPF SNTB1 SNX13 SNX16 SNX24 SOCS7 SOD2 SORBS3 SORD SOS1 SOS2 SOX13 SOX6 SP1 SP140L SPARC SPAST SPATA2 SPATA6 SPINT1 SPPL2A SPRTN SPSB1 SPTBN1 SPTLC2 SQLE SQOR SREK1 SRPK1 SRPK2 SRR SRSF1 SRSF10 SRSF3 SRSF6 SS18L1 SSBP2 SSBP3 SSH2 SSPN SSR1 SSR3 SSX2IP ST3GAL1 STAT2 STAT3 STEAP3 STIL STING1 STK38 STOML1 STRN3 STT3A STX16 STX6 STYX SUCO SUDS3 SULF1 SULF2 SUPT16H SUPV3L1 SV2A SYBU SYDE1 SYK SYNC SYNPO SYNPO2 SYNRG TAF15 TAF1A TAF4 TAF4B TAF5L TAF8 TAFA1 TAGAP TAGLN TAOK1 TBC1D1 TBC1D24 TBC1D31 TBC1D4 TBL1XR1 TBX10 TCEAL9 TCF20 TCF21 TCF3 TCF4 TCTA TECPR1 TENT5A TEX10 TFAM TFDP2 TFEB TGFB1 TGFB1I1 TGIF1 THEMIS THNSL1 THOC6 THRAP3 THRB THSD4 THY1 TIGD1 TIGD5 TIMP2 TIMP3 TLCD1 TLK1 TLN1 TM4SF5 TMC6 TMCC1 TMED2 TMED4 TMED8 TMEFF2 TMEM107 TMEM141 TMEM144 TMEM245 TMEM255A TMEM260 TMEM268 TMEM33 TMEM38B TMEM64 TMEM67 TMEM68 TMEM70 TMEM97 TMPO TMT1A TMTC1 TMX4 TNFSF10 TNFSF13 TNFSF13B TNFSF4 TNIK TNRC18 TNS1 TNS2 TOM1L2 TOP1 TOP1MT TOPORS TP53RK TPGS2 TPM1 TPM2 TPM4 TPP1 TPR TRA2A TRA2B TRAPPC1 TRAPPC13 TREM2 TRIB1 TRIM22 TRIM24 TRIM33 TRIM4 TRIO TRIP11 TRMT10A TRMT1L TRMT2B TRNT1 TRO TRPS1 TRRAP TRUB1 TSC22D1 TSC22D3 TSEN2 TSHZ1 TSPAN4 TSPYL5 TTF2 TTI1 TTLL4 TTPAL TUBB2A TUBB6 TUBGCP3 TUT4 TUT7 TWF1 TXN TXNDC16 U2SURP UBA6 UBAP2L UBE2E3 UBE2G1 UBE2Q1 UBE2W UBE3C UBE4B UBFD1 UBL3 UBN2 UBR5 UGCG UGGT1 UGT2A3 UGT2B17 UHRF1 UNC5B UNG UPF2 UQCR10 USP31 USP37 USP40 USP9X UST UTP15 UTP20 UTP23 UTP25 UTP6 VAMP2 VAMP5 VAMP8 VCAN VCL VEGFA VEGFB VGLL3 VILL VIM VKORC1L1 VPS13A VPS35L VPS50 VRK1 VSIG4 VSIR WASL WDHD1 WDR36 WDR43 WDR45 WDR5 WDR89 WFDC1 WLS WNK4 WT1 WWC3 WWP1 WWTR1 XPOT XYLB XYLT2 YBEY YIPF5 YLPM1 YTHDC2 YY1 ZBED11 ZBED2 ZBED4 ZBTB20 ZBTB24 ZBTB4 ZBTB41 ZBTB44 ZBTB6 ZC3H14 ZC3HAV1L ZDHHC2 ZDHHC21 ZFP3 ZFX ZFYVE16 ZMAT3 ZMYM1 ZMYND8 ZNF107 ZNF146 ZNF185 ZNF213 ZNF232 ZNF253 ZNF264 ZNF273 ZNF304 ZNF326 ZNF337 ZNF41 ZNF469 ZNF512 ZNF518B ZNF57 ZNF592 ZNF623 ZNF644 ZNF680 ZNF687 ZNF689 ZNF692 ZNF696 ZNF7 ZNF721 ZNF765 ZNF777 ZNF782 ZNF783 ZNF786 ZNF853 ZNF92 ZSCAN18 ZYG11B ZYX ZZZ3
